Source: Rummagene, which extracts columns of genes from supplementary tables. Genes are given as human symbols even where the study used another organism, and not in the table's order.

Genes (2350): A2ML1, A3GALT2, AAK1, AAR2, AASDH, ABCA2, ABCA7, ABCB6, ABCC1, ABCC3, ABCC6, ABCD1, ABHD17C, ABHD4, ABHD8, ABI2, ABL1, ABL2, ABR, ABTB1, ABTB2, ACD, ACO1, ACP6, ACTN1, ACTN4, ADA, ADAM11, ADAM12, ADAM15, ADAM17, ADAM30, ADAM8, ADAMTSL5, ADAR, ADARB1, ADAT1, ADCY3, ADCY6, ADCY9, ADD1, ADGRB2, ADGRG3, ADGRL1, ADIPOR1, ADM2, ADNP, ADRM1, ADSS1, AFAP1L2, AFF1, AFF4, AGA, AGAP1, AGAP3, AGBL2, AGFG1, AGPAT1, AGRN, AHCTF1, AHCYL1, AHCYL2, AHDC1, AHR, AJM1, AKAP12, AKAP13, AKAP6, AKAP8L, AKNA, AKR1B1, AKT1, ALAS1, ALCAM, ALDOA, ALDOC, ALG2, ALKBH5, ALMS1, ALOX15, ALPG, ALPK3, ALPL, ALPP, AMFR, AMH, AMIGO3, AMMECR1L, AMN, AMPD2, AMZ1, ANAPC1, ANAPC2, ANAPC5, ANAPC7, ANKH, ANKLE2, ANKRD11, ANKRD13B, ANKRD13D, ANKRD27, ANKRD33B, ANKRD34A, ANKRD52, ANKRD61, ANKRD9, ANKS6, ANO6, ANO8, ANTXR1, ANXA11, ANXA6, ANXA7, AP1M1, AP1S3, AP2A1, AP2B1, AP2M1, AP3M1, AP5Z1, APBB3, APH1B, APOA1, APOBEC3D, APOL5, APP, APRT, ARAF, ARAP1, ARB2A, ARC, ARCN1, ARF6, ARFGAP1, ARFGEF2, ARHGAP17, ARHGAP21, ARHGAP23, ARHGAP27, ARHGAP4, ARHGDIA, ARHGEF17, ARHGEF18, ARHGEF4, ARID1A, ARID1B, ARID2, ARID3A, ARID5B, ARIH1, ARL17A, ARL2BP, ARL6IP1, ARL9, ARPC3, ARPC5, ARRB2, ARRDC2, ARSJ, ASAP1, ASB13, ASB16, ASB8, ASPHD1, ASS1, ASXL1, ASXL2, ATAD3A, ATF1, ATF6, ATG2A, ATG4A, ATG9A, ATMIN, ATN1, ATOSB, ATP13A1, ATP13A3, ATP1A1, ATP2A2, ATP2B1, ATP5PF, ATP6AP1, ATP6V0A4, ATXN1L, ATXN2, ATXN2L, AVL9, AVPI1, AXIN1, AXL, B3GAT3, B3GNT3, B3GNT6, B3GNT8, B3GNT9, B4GALNT4, B4GALT2, BACE2, BACH1, BAG3, BAG6, BAHCC1, BAMBI, BAP1, BASP1, BATF, BAZ1B, BAZ2A, BBLN, BCAN, BCAR1, BCAR3, BCAT2, BCKDHB, BCKDK, BCL2L1, BCL3, BCL6, BCL7B, BCL9L, BCOR, BCR, BEGAIN, BET1L, BHLHA15, BIRC3, BLTP2, BMERB1, BMP2, BMP6, BPNT2, BPTF, BRAF, BRAT1, BRD2, BRD4, BRF2, BRI3, BRPF1, BSG, BTBD2, C11orf24, C11orf42, C12orf43, C12orf57, C12orf75, C17orf107, C17orf58, C19orf38, C19orf44, C1QL1, C1QTNF6, C1orf56, C22orf23, C3, C5orf24, C6orf136, C6orf62, C6orf89, C9, CA12, CABIN1, CABLES2, CACNA1E, CACNA1G, CACNB3, CACNG1, CACTIN, CAD, CADM4, CALCOCO1, CALCRL, CALM3, CALML4, CALR, CAMK1, CAMKK2, CAMLG, CAMSAP1, CAMSAP2, CAMTA2, CANT1, CAPN1, CAPN11, CAPN12, CAPN2, CAPNS1, CAPRIN1, CARD10, CARD9, CARM1, CASKIN1, CASP4, CAVIN1, CBARP, CBR4, CBX4, CBX6, CCAR2, CCDC157, CCDC188, CCDC24, CCDC6, CCDC74B, CCDC85B, CCDC85C, CCDC86, CCDC97, CCL1, CCN4, CCNA2, CCND3, CCNI, CCNK, CCNP, CCNY, CD276, CD2BP2, CD44, CD55, CD68, CD81, CDC14B, CDC20, CDC25B, CDC42BPB, CDC42BPG, CDC42EP1, CDC42EP2, CDC42SE1, CDCP1, CDH2, CDH23, CDH8, CDK11B, CDK12, CDK13, CDK16, CDK18, CDK2AP1, CDK6, CDKN1A, CDKN1C, CDPF1, CDR2L, CDRT15, CDT1, CDV3, CEBPD, CEBPZOS, CEL, CELF5, CELSR1, CELSR2, CEMIP, CEND1, CENPB, CENPO, CENPVL2, CEP57, CERCAM, CERS1, CERS2, CFAP184, CFAP410, CFAP61, CFL1, CFP, CHAC1, CHADL, CHD4, CHD7, CHD8, CHD9, CHERP, CHKA, CHMP1A, CHMP7, CHPF, CHRAC1, CHRM4, CHRNA10, CHRNB1, CHRNB2, CHST12, CHST15, CHST2, CHST3, CHSY1, CHTF18, CIAO1, CIB1, CIC, CIMIP2B, CISD3, CISH, CITED2, CITED4, CIZ1, CKAP4, CKB, CKM, CLCC1, CLEC18B, CLEC2L, CLEC3B, CLIC3, CLIP2, CLMP, CLPTM1L, CLTA, CLTC, CLUH, CMIP, CNIH2, CNNM3, CNOT1, CNOT12, CNOT4, CNP, CNST, COASY, COBL, COG1, COL14A1, COL16A1, COL4A2, COL5A1, COL6A1, COL7A1, COL9A3, COPG1, COQ10A, CORO1B, CORO2A, COX18, COX4I2, CPD, CPEB1, CPLANE1, CPLANE2, CPLX1, CPNE1, CPOX, CPS1, CPSF7, CPTP, CRACR2B, CRADD, CREB3L2, CREBBP, CREG2, CRIM1, CRK, CRKL, CRTAP, CRTC2, CRTC3, CRYBG2, CSE1L, CSF1R, CSGALNACT1, CSK, CSNK1E, CSPG4, CSRNP2, CSRP1, CSTB, CTBP1, CTBP2, CTDNEP1, CTDP1, CTDSP2, CTSD, CTXN1, CUL7, CUL9, CWH43, CXCL11, CXCR5, CXXC1, CXXC5, CXorf38, CYB561, CYFIP1, CYP26B1, CYP2S1, CYREN, CYTH1, CYTH3, DAB2IP, DAG1, DAP, DAPK3, DCAF11, DCBLD2, DCLRE1B, DCTN1, DDIT4, DDR1, DDX18, DDX19A, DDX39A, DEAF1, DECR2, DEDD2, DEFB113, DENND4B, DENND5A, DEPDC7, DESI2, DGAT2L6, DGKA, DHCR24, DHRS13, DHX16, DIP2B, DISP1, DLD, DLG5, DLX4, DMPK, DMRTA2, DMTN, DMWD, DMXL1, DNAJB12, DNASE1L2, DNER, DNMBP, DOCK5, DOCK7, DOK4, DOLK, DOLPP1, DONSON, DPF1, DPF2, DPM2, DPP9, DR1, DRG2, DROSHA, DSN1, DTL, DTNBP1, DTX2, DUSP1, DUSP14, DUSP16, DUSP4, DUSP5, DUSP9, DVL1, DVL3, DYM, DYNC1H1, DYNC2I2, DYRK1A, DZIP1, E2F1, EBF2, EBPL, ECH1, ECI1, EDC4, EDN1, EDN2, EEF1A2, EEF2, EEF2KMT, EEIG1, EEIG2, EFCAB14, EFEMP1, EFHD1, EFNA1, EFNA4, EGFLAM, EGFR, EGLN2, EHBP1L1, EHD2, EHD4, EHMT2, EIF2AK1, EIF2AK3, EIF2D, EIF3B, EIF4EBP2, EIF4G1, EIF4G3, ELAC2, ELK3, ELK4, ELL, ELMO3, ELOB, EMB, EME1, EMID1, EML6, EMSY, ENAH, ENG, ENTREP3, EP300, EP400, EPAS1, EPB41L1, EPB41L4B, EPC2, EPHA2, EPHB4, EPHX3, EPN1, EPOP, EPPK1, ERBB3, ERCC2, ERF, ERGIC1, ERI3, ESPL1, ESR1, ESRP2, ESYT2, ETV4, ETV5, ETV6, EVA1B, EVI5L, EXTL3, F2RL3, FA2H, FAAP100, FAF1, FAM120A, FAM120AOS, FAM131A, FAM133B, FAM168B, FAM184A, FAM193A, FAM193B, FAM20C, FAM3B, FAM8A1, FARP1, FASN, FAT1, FAT3, FBLN1, FBRS, FBRSL1, FBXL16, FBXL19, FBXO41, FBXO7, FDFT1, FDX2, FEM1B, FES, FEZ2, FGFR1, FGFR3, FGFRL1, FHIP2B, FHL1, FKBP10, FKBP15, FKBP8, FLAD1, FLII, FLNA, FLOT1, FLVCR1, FLYWCH1, FMNL1, FNDC11, FNDC3A, FOSL1, FOSL2, FOXC1, FOXC2, FOXE1, FOXH1, FOXJ3, FOXK1, FOXK2, FOXM1, FOXN1, FOXN3, FOXO1, FOXO3, FOXP4, FREM1, FRMD8, FSCN1, FSTL3, FTH1, FTSJ1, FURIN, FUZ, FXR2, FXYD5, FYRD1, FZD10, G6PC3, GAA, GADD45A, GALK1, GAPDH, GAREM2, GARS1, GAS2L1, GATA2, GATA6, GATAD2A, GATAD2B, GBA1, GCN1, GDPD3, GDPD5, GEMIN4, GET4, GFPT1, GGA1, GGA2, GGA3, GHRH, GHSR, GID4, GINS2, GIPC3, GIT1, GJB3, GJD3, GLCCI1, GLG1, GLI2, GLIS2, GLIS3, GLO1, GLT8D2, GLUD1, GMIP, GMPR, GNA11, GNA12, GNA13, GNA15, GNAQ, GNAT1, GNB1, GNG13, GNL3L, GNRH1, GNS, GOLGA3, GOLPH3, GOLT1A, GORASP2, GOT2, GP2, GP9, GPAA1, GPC1, GPC6, GPD1, GPI, GPKOW, GPN2, GPR156, GPR160, GPR3, GPR45, GPR84, GPRIN1, GPRIN3, GPSM2, GPX1, GPX4, GRAMD1A, GRAMD1B, GRAMD2A, GRAMD2B, GRB10, GRHL3, GRIN2C, GRIN2D, GRIN3B, GRINA, GRIP2, GRK2, GRK6, GRN, GRWD1, GSDME, GSE1, GSG1L, GSK3A, GSK3B, GSTM4, GTF2IRD1, GTPBP1, GTPBP6, GTSF1L, GUCA2A, GYS1, GZMM, H1-8, H2AC16, H2AX, H2AZ2, H2BC12L, H4C9, HAP1, HCFC1, HCN2, HDAC7, HDGFL3, HDLBP, HEATR1, HEG1, HELZ2, HES2, HES3, HEXB, HIP1R, HIPK3, HIRIP3, HIVEP1, HM13, HMBOX1, HMCES, HMG20B, HMGA1, HMGN4, HMGXB3, HNF1B, HNRNPA3, HNRNPL, HNRNPUL1, HOXA11, HOXB9, HOXC13, HP1BP3, HPCAL1, HR, HS2ST1, HS3ST2, HS6ST1, HSD11B2, HSD17B4, HSD3B7, HSH2D, HSP90AA1, HSPA1A, HSPA1B, HSPA5, HSPA8, HSPB8, HSPB9, HSPG2, HTR6, HTT, HUS1B, HUWE1, HYOU1, ICAM4, ICE1, ICMT, IER5, IER5L, IFFO2, IFI30, IFITM1, IFITM10, IFITM2, IFITM3, IGF1R, IGF2BP2, IGFBP4, IGFBP7, IGFLR1, IGSF6, IGSF8, IKBKG, IL12RB1, IL15, IL15RA, IL17C, IL19, IL34, IL4I1, INF2, ING4, INPP5A, INPP5E, INPPL1, INSM1, INTS1, INTS3, IPO13, IPO9, IQGAP3, IQSEC1, IQSEC2, IRAK1, IRF2BP1, IRF2BP2, IRF2BPL, IRS1, IRS2, IRX3, ISG20L2, ITGA1, ITGA2, ITGA3, ITGA5, ITGAV, ITGB4, ITGB5, ITGB7, ITPK1, ITPR3, ITPRIP, ITPRIPL2, IZUMO1R, IZUMO4, JADE2, JAK1, JMJD1C, JMJD7-PLA2G4B, JMY, JPH3, JPT2, JUNB, JUND, JUP, KANK1, KANK2, KANSL1, KANSL3, KARS1, KATNB1, KCMF1, KCNAB2, KCNC4, KCNE4, KCNK1, KCNK7, KCNK9, KCNQ1, KCTD13, KDELR1, KDELR3, KDM2A, KDM3B, KDM4A, KDM5C, KDM6A, KDM6B, KHNYN, KHSRP, KIAA0040, KIAA1143, KIAA1191, KIAA1217, KIAA1549, KIAA1671, KIAA2013, KIF1C, KIF20A, KIF23, KIF26A, KIF2B, KIF3C, KIF7, KLC2, KLF13, KLF16, KLF2, KLF3, KLF4, KLF5, KLF9, KLHDC4, KLHL21, KMT2A, KMT2B, KMT2C, KMT2D, KMT2E, KPNA2, KPNA6, KPNB1, KRIT1, KRT17, KRT18, KRT8, KRT80, L1CAM, LACTBL1, LAG3, LAMA5, LAMC1, LAMP1, LAPTM4B, LARGE2, LARP1, LARP4B, LASP1NB, LATS2, LBR, LCP1, LDHA, LDHAL6B, LDHC, LDLR, LDLRAD2, LDOC1, LENG1, LETM2, LGALS3, LGALS3BP, LGR4, LGSN, LHFPL4, LIFR, LILRB2, LIMD2, LIMK1, LIN54, LIN7B, LIX1L, LLGL1, LMNA, LMNB2, LMOD2, LMTK2, LONP1, LPAR2, LPCAT1, LPIN2, LRFN3, LRFN4, LRG1, LRP10, LRP3, LRP5, LRRC10B, LRRC17, LRRC38, LRRC41, LRRC43, LRRC58, LRRC59, LRRC73, LRRK1, LRSAM1, LSMEM2, LTBP3, LTBP4, LTBR, LTC4S, LYPD3, LZTS2, MACF1, MAD2L1, MAF1, MAFA, MAFK, MAGI3, MAL2, MAMLD1, MAN2A1, MAN2B1, MAN2C1, MAP1LC3B, MAP1S, MAP2K3, MAP2K7, MAP3K1, MAP3K11, MAP3K15, MAP3K21, MAP3K3, MAP4, MAP4K2, MAP7D1, MAPK1, MAPK11, MAPK4, MAPK7, MAPK8IP3, MAPKAPK2, MARCHF2, MARCHF8, MARK2, MARK4, MARVELD1, MAST2, MAST4, MAZ, MBD1, MBD2, MBD6, MBNL1, MBNL2, MBNL3, MBOAT7, MBP, MCFD2, MCL1, MCM2, MCM3, MCM3AP, MCM5, MCM7, MCMBP, MCOLN1, MCUB, MDGA2, MDM2, ME2, ME3, MEA1, MED1, MED11, MED13L, MED14, MED15, MEF2D, MEGF10, MEGF11, MEGF9, MEIS3, MEN1, MEP1B, MEPCE, MESP2, MET, METRN, METRNL, METTL14, MEX3C, MEX3D, MFAP2, MFHAS1, MFN2, MFNG, MFSD12, MGAT4B, MGAT5B, MGLL, MGMT, MGST2, MIA, MICALL1, MICALL2, MIDEAS, MIDN, MIIP, MINK1, MISP, MKNK2, MLEC, MLF2, MLKL, MLLT1, MLLT6, MLNR, MLXIP, MMP15, MMP17, MN1, MNT, MOB1A, MOGS, MOV10, MPG, MPND, MPRIP, MRLN, MRO, MROH6, MROH8, MRPL12, MRPL37, MRPL58, MRPS10, MRPS24, MRPS25, MRPS28, MRPS30, MSANTD1, MSL2, MSLN, MSN, MTCH1, MTCL1, MTCL2, MTDH, MTFR1L, MTHFD1, MTM1, MTOR, MTPN, MTRR, MTSS2, MTUS1, MUC1, MUC5AC, MUC6, MXRA7, MYBL2, MYBPC3, MYC, MYD88, MYEOV, MYL6, MYO1C, MYO1E, MYO7A, MYOF, MYOZ3, MYPN, MYRF, MYT1L, NACC1, NAF1, NANS, NAT10, NAT14, NAT9, NAV1, NAV2, NBPF15, NCAPD3, NCAPG2, NCCRP1, NCF2, NCKAP5L, NCKIPSD, NCOA3, NCOA6, NCOR2, NDE1, NDEL1, NDN, NDRG1, NDST4, NDUFAF3, NDUFB7, NECAP1, NECTIN1, NECTIN3, NEDD4L, NELFB, NETO2, NF1, NF2, NFAT5, NFATC1, NFATC2, NFATC3, NFIC, NFKB1, NFKB2, NFU1, NHERF1, NHERF4, NHP2, NHS, NHSL3, NIBAN2, NINJ1, NIPA2, NIPBL, NLGN2, NLGN3, NLRC5, NME4, NOA1, NOAZFP, NOC2L, NOCT, NOL4L, NOLC1, NOMO1, NOP10, NOP53, NOS1AP, NOTCH2, NPAS1, NPAS2, NPAS3, NPC1, NPDC1, NPIPA1, NPIPA7, NPIPB11, NPIPB5, NPM2, NPR3, NPRL3, NPTX1, NR1D1, NR2F2, NR2F6, NR4A1, NR4A3, NRBP2, NRDC, NREP, NRN1L, NSD2, NSD3, NSMF, NSUN5, NT5C1A, NT5DC1, NT5DC2, NTAN1, NTRK1, NTSR1, NUAK1, NUDT16L1, NUDT18, NUDT4, NUFIP2, NUMBL, NUP153, NUP205, NUP210, NUP214, OAF, OAS2, OAS3, OASL, OCEL1, ODAD3, OGDH, OLFM1, OLFML3, ONECUT2, OR10T2, OR13H1, OR2K2, OR5AS1, OR6C65, ORAI3, OSBP2, OSMR, OSTC, OTUD5, OTX1, OXA1L, OXSR1, P2RX2, P2RX4, P3H1, P3H2, P3H4, P4HB, PA2G4, PABPC1, PABPC4, PACS1, PACSIN1, PAF1, PAFAH1B1, PAICS, PALLD, PANX2, PAPOLA, PAQR4, PARP6, PBX3, PCBD1, PCBP1, PCBP2, PCBP4, PCCB, PCDH1, PCGF2, PCGF5, PCNX1, PCNX3, PCSK7, PCSK9, PDCD2L, PDE2A, PDE4A, PDE8A, PDGFA, PDGFB, PDHA1, PDIA2, PDK2, PDLIM2, PDLIM7, PDPK1, PDXK, PEDS1, PEG10, PELP1, PER1, PER2, PEX11G, PEX19, PFKL, PFKP, PFN1, PGAM1, PGAM4, PGAM5, PGAP6, PGBD5, PGPEP1L, PHACTR4, PHB2, PHC3, PHF1, PHF12, PHF19, PHF2, PHF21A, PHGDH, PHLDA1, PHLDA2, PHLDA3, PHLDB1, PHLPP1, PHOX2A, PHYHD1, PI16, PID1, PIEZO1, PIGQ, PIGS, PIGT, PIGV, PIGW, PIK3C2B, PIK3CD, PIK3R2, PIK3R3, PIM1, PIM3, PIP4K2C, PIP5K1A, PIP5K1C, PITPNM1, PITX1, PKD1, PKM, PKN1, PKP3, PLA2G4F, PLAC9, PLAGL1, PLAUR, PLBD2, PLCD3, PLCG1, PLCXD1, PLD4, PLD6, PLEC, PLEKHG2, PLEKHG3, PLEKHG4, PLEKHG7, PLEKHH3, PLG, PLIN3, PLIN4, PLK1, PLOD3, PLP2, PLPPR4, PLSCR3, PLXNA1, PLXNA2, PLXNA3, PLXNB2, PLXNB3, PLXND1, PMEPA1, PML, PMP22, PNMA1, PNPLA2, PNPLA6, PODXL, PODXL2, POFUT4, POGK, POGLUT3, POGZ, POLD1, POLG, POLR2C, POLR3E, POLRMT, POM121, POM121C, POMT1, POP5, POU2F1, POU2F3, PPARGC1A, PPDPF, PPIF, PPM1A, PPM1M, PPP1R10, PPP1R11, PPP1R13L, PPP1R15B, PPP1R18, PPP1R26, PPP1R27, PPP1R9B, PPP2R1A, PPP2R1B, PPP2R3B, PPP2R5A, PPP2R5D, PPP2R5E, PPP3CA, PPP6R1, PPP6R3, PPRC1, PPTC7, PRADC1, PRCC, PRDM1, PRDM4, PRELID1, PREX1, PRKAG1, PRKAR1B, PRKCA, PRKCI, PRKD2, PRKDC, PRMT2IP, PROCA1, PROSER1, PRPF8, PRR12, PRR14, PRR19, PRR35, PRR36, PRR7, PRRC1, PRRC2A, PRRC2C, PRRT1B, PRSS23, PRSS38, PRSS48, PSMB4, PSMD14, PTGER1, PTGER4, PTGR3, PTGS1, PTMS, PTOV1, PTP4A1, PTPN12, PTPN14, PTPN23, PTPN9, PTPRA, PTPRCAP, PTPRF, PTPRJ, PTPRM, PTPRS, PTRH2, PTTG1IP, PUS1, PVR, PWWP2B, PXDC1, PXDN, PXN, PYGM, PYGO1, PYGO2, QARS1, QKI, QRFP, QSER1, R3HCC1, R3HDM1, R3HDM2, RAB24, RAB29, RAB35, RAB40A, RAB43, RAB7A, RABL6, RAC1, RAD23B, RAD52, RAD54L, RAF1, RAI1, RALBP1, RALGDS, RALY, RANBP9, RAP2A, RAPH1, RARA, RARRES2, RARS1, RASA2, RASAL2, RASGEF1C, RASL10B, RAVER1, RAVER2, RBBP6, RBCK1, RBM3, RBM33, RBPMS, RCC1, RCC1L, RCC2, RCCD1, RECQL4, RELT, RENBP, REPIN1, REPS1, REPS2, RETREG1, RFLNB, RFTN2, RFX7, RGL2, RGL3, RGS11, RGS3, RHBDD2, RHBDL1, RHNO1, RHOB, RHOC, RHOF, RHOG, RHOT2, RILP, RILPL1, RIN1, RIN3, RIPOR1, RITA1, RMND5A, RNF10, RNF114, RNF130, RNF166, RNF167, RNF187, RNF208, RNF213, RNF26, RNF31, RNF39, RNF40, RNF44, RNH1, RNPEP, RNPEPL1, RNPS1, ROBO1, RPAP1, RPL15, RPL26L1, RPL31, RPN2, RPRD1B, RPS16, RPS4Y2, RPS6KA1, RPTOR, RPUSD3, RRAGC, RRAS, RRN3, RSKR, RSPH6A, RTL6, RTL8A, RTL8B, RTL8C, RTN4, RTN4R, RTN4RL2, RUMY3, RUNX1T1, RUNX3, RUSC2, RUSF1, RXRA, S100A11, S100A16, SACK1A, SACK1D, SACK1G, SAMD1, SAMD14, SAMD4B, SAP130, SAPCD2, SAR1B, SARDH, SBF1, SBNO2, SCAF1, SCAND1, SCARA3, SCARB1, SCARB2, SCD5, SCMH1, SCN1B, SCN3B, SCRIB, SCYL1, SDC1, SDC3, SDF4, SDHA, SDR39U1, SDS, SEC16A, SEC23IP, SEC24A, SEC24D, SEC31A, SELENBP1, SELENON, SELENOO, SEMA3F, SEMA4A, SEMA4B, SEPTIN9, SERINC2, SERINC3, SERPIND1, SERPINE1, SERPINH1, SESN2, SETD1A, SETD1B, SETD5, SETD6, SETX, SEZ6L2, SF1, SFMBT2, SFPQ, SFXN3, SFXN5, SGCD, SGK1, SH2B2, SH2B3, SH3BGRL3, SH3BP2, SH3BP5L, SH3D19, SH3GL1, SH3GLB2, SH3KBP1, SH3PXD2A, SH3RF3, SH3TC1, SHANK3, SHB, SHC1, SHCBP1, SHISA5, SHKBP1, SHMT2, SIAH1, SIAH2, SIDT2, SIGMAR1, SIK1, SIK2, SIK3, SIM2, SIMC1, SIN3A, SIN3B, SIPA1, SIX5, SKA1, SKI, SLA2, SLAIN2, SLC10A3, SLC10A4, SLC12A5, SLC12A9, SLC16A3, SLC17A8, SLC1A5, SLC25A1, SLC25A22, SLC25A23, SLC25A34, SLC25A39, SLC25A41, SLC25A43, SLC25A47, SLC25A6, SLC29A3, SLC29A4, SLC2A1, SLC33A2, SLC35E1, SLC35E2B, SLC35F2, SLC38A1, SLC39A10, SLC39A14, SLC39A5, SLC3A2, SLC41A1, SLC41A3, SLC43A3, SLC44A1, SLC44A4, SLC45A1, SLC48A1, SLC4A1AP, SLC4A2, SLC52A2, SLC5A10, SLC5A11, SLC5A2, SLC6A3, SLC6A6, SLC6A8, SLC71A2, SLC7A5, SLCO3A1, SLFNL1, SLURP1, SMAD3, SMAD6, SMAD7, SMARCA4, SMARCD1, SMCR8, SMG1, SMG5, SMG7, SMG8, SMIM10L2A, SMIM24, SMIM29, SMIM5, SMOC1, SMPD4, SMTN, SMURF1, SMYD2, SNAI1, SNAI2, SND1, SNED1, SNN, SNRNP200, SNRNP48, SNTA1, SNTB2, SNX1, SNX22, SNX33, SNX9, SOCS1, SOCS3, SOCS7, SORBS3, SOS1, SOWAHB, SOWAHC, SOX12, SOX13, SOX4, SOX9, SP1, SP2, SPACDR, SPAG4, SPAG5, SPAG7, SPATA2, SPATA25, SPATA32, SPC24, SPEG, SPEM1, SPHK1, SPIB, SPIN4, SPINDOC, SPIRE1, SPNS1, SPRED1, SPRING1, SPRYD7, SPTAN1, SPTBN1, SQSTM1, SRC, SRCAP, SREBF1, SREBF2, SRF, SRP72, SRPRA, SRRM2, SS18, SSBP3, SSBP4, SSH1, SSH3, SSR1, SSR2, ST14, ST6GALNAC4, ST6GALNAC6, ST8SIA2, STAB1, STAC3, STARD9, STAT3, STAT6, STAU1, STH, STK10, STK17A, STK24, STMP1, STOML3, STOX2, STPG4, STRA8, STRIP1, STS, STX10, STXBP1, SULF2, SUMO4, SUSD2, SUZ12, SYCN, SYNGR3, SYNPO, TAB2, TAB3, TACC3, TACR2, TADA2B, TAF11, TAF4, TAF4B, TAF6, TAF9B, TAFA1, TAGLN2, TAL1, TANC2, TAP1, TAP2, TAPBP, TARS2, TASOR2, TATDN2, TBC1D10A, TBC1D10B, TBC1D2, TBC1D8, TBC1D9B, TBKBP1, TBX1, TBX3, TCERG1, TCF12, TCF20, TCF3, TCF7, TCFL5, TEF, TEKT3, TEKTIP1, TENT4A, TESK1, TESMIN, TET2, TET3, TEX35, TEX52, TFDP2, TFG, TFPI, TGFB1, TGFB1I1, TGFBR3, TGFBR3L, TGFBRAP1, TGIF1, TGM2, THEM5, THEM6, THOC5, THOP1, THRA, TICAM1, TICRR, TIMM13, TIMM22, TIMP2, TIMP3, TIPARP, TKT, TLCD3A, TLE2, TLE3, TLK1, TLN1, TLNRD1, TMBIM6, TMC4, TMC6, TMED7-TICAM2, TMEM117, TMEM123, TMEM129, TMEM131, TMEM132A, TMEM18, TMEM181, TMEM184B, TMEM198, TMEM214, TMEM216, TMEM217, TMEM222, TMEM223, TMEM240, TMEM242, TMEM245, TMEM250, TMEM259, TMEM265, TMEM39B, TMEM65, TMEM88, TMEM97, TMUB2, TNFAIP1, TNFAIP2, TNFRSF10D, TNFRSF12A, TNFRSF1A, TNFRSF21, TNFRSF25, TNFRSF4, TNFSF12, TNFSF13, TNFSF14, TNIP2, TNN, TNRC18, TNS4, TNXB, TOB2, TOM1L1, TOM1L2, TOMM40, TOR3A, TOR4A, TOX3, TP53I13, TP53INP2, TPBG, TPD52, TPGS2, TPM2, TPPP, TPSG1, TRABD, TRAF4, TRAF7, TRAM1L1, TRAP1, TREX1, TRHDE, TRIB1, TRIB3, TRIM11, TRIM14, TRIM15, TRIM24, TRIM25, TRIM26, TRIM28, TRIM29, TRIM33, TRIM47, TRIM56, TRIM8, TRIO, TRIOBP, TRIP13, TRPM2, TRPS1, TRPV1, TSC22D1, TSC22D2, TSC22D4, TSHZ1, TSKU, TSPAN19, TSPAN3, TSPO, TSSC4, TSSK6, TTC23, TTC36, TTC7A, TTC9B, TTL, TTLL12, TTLL4, TTYH3, TUBA1A, TUBA1B, TUBA1C, TUBA4B, TUBB, TUBB4B, TUBG1, TUBG2, TUBGCP4, TUG1, TUSC3, TXLNA, TXNDC11, TXNDC12, TXNDC5, TYK2, UAP1L1, UBA1, UBALD1, UBALD2, UBAP1, UBAP2, UBAP2L, UBE2D2, UBE2D3, UBE2G1, UBE2J1, UBE2Q1, UBE2R2, UBE2V1, UBFD1, UBIAD1, UBL4A, UBN1, UBN2, UBOX5, UBQLN2, UBQLN4, UBR4, UBXN4, UCN, UCP2, UHMK1, ULK1, ULK4, UNC119, UNC13D, UNC45A, UNC5D, UPF1, UPK3B, UQCR11, UQCRC2, USB1, USE1, USF3, USP10, USP22, USP25, USP3, USP31, USP35, USP36, USP5, USP8, USP9X, UTP4, UVRAG, VAC14, VAMP2, VARS1, VASN, VAT1, VAV2, VCL, VCP, VEGFB, VEZF1, VHLL, VKORC1L1, VPS37A, VPS39, VPS52, VWA7, VWCE, WAC, WASF2, WASHC2A, WASL, WBP2NL, WDR1, WDR18, WDR24, WDR26, WDR27, WDR45B, WDR55, WDR59, WDR81, WDR82, WDTC1, WFDC1, WHRN, WIPI2, WIZ, WNK1, WNK2, WNT7B, WRNIP1, WSCD2, WWC1, WWTR1, XIAP, XPO6, XPO7, XYLT2, YAP1, YBX3, YIPF2, YIPF3, YRDC, YTHDF1, YTHDF3, YWHAQ, YY1, ZACN, ZBED1, ZBED3, ZBED4, ZBTB17, ZBTB38, ZBTB4, ZBTB44, ZBTB7A, ZBTB7B, ZC3H10, ZC3H3, ZC3HAV1, ZC4H2, ZCCHC14, ZCCHC2, ZDHHC12, ZER1, ZFAND3, ZFAND5, ZFHX3, ZFP36, ZFP36L1, ZFP36L2, ZFR, ZIC2, ZMIZ1, ZMIZ2, ZMYND15, ZNF142, ZNF207, ZNF213, ZNF219, ZNF254, ZNF28, ZNF316, ZNF318, ZNF335, ZNF384, ZNF385A, ZNF398, ZNF431, ZNF467, ZNF469, ZNF488, ZNF496, ZNF526, ZNF554, ZNF557, ZNF574, ZNF579, ZNF580, ZNF584, ZNF598, ZNF646, ZNF675, ZNF687, ZNF689, ZNF703, ZNF800, ZNF860, ZNF865, ZNFX1, ZNHIT3, ZNRF2, ZSWIM1, ZSWIM4, ZSWIM5, ZSWIM8, ZYX
Column: CTM2-12-e994-s001.xlsx-Table_S12-Unnamed_14
Caption: collected at the Southwest Hospital, Chongqing, China (2019–2021). Clinical characteristics are listed in Tables **S1**  Supporting Information  Click here for additional data file

Paper: PMC9309750 (part 2 of 2)
